Source: Rummagene, which extracts columns of genes from supplementary tables. Genes are given as human symbols even where the study used another organism, and not in the table's order.

Genes (8): RUNX3 DAPK1 ALX4 GSTP1 CDH4 TMEFF2 NGFR SEPTIN9
Column: main.nxml--Cancer_type
Caption: 10.7%, respectively [65]. A summary of DNA methylation for cancer detection is shown in **Table 2**  The DNA methylation for cancer detectionColorectal cancerCDKN2A (INK4A)ALX4CDH4NGFRRUNX3SEPT9TMEFF2Breast cancerLung cancerDAPK1GSTP1

Paper: PMC5414889
